Paper: PMC12512927 (part 2 of 3)
Source: Rummagene, which extracts columns of genes from supplementary tables. Genes are given as human symbols even where the study used another organism, and not in the table's order.

Column: 13395_2025_396_MOESM11_ESM.xlsx-T1FvsT1M-DMPs-GeneName
Genes (341): CCNJL, SPTBN1, DAAM2, LAPTM5, ACAD8, RUNX2, SEPTIN9, NACC2, MAGI1, SMOC1, KCNK9, SERINC2, NDUFA10, ADK, MOCS1, C2CD2, ADAMTS2, IFI44L, CSF1, DNAH17, SFT2D2, TGFBR2, PRKG1, RNF150, IGF1R, C1QL4, MAML3, FRRS1, CTNS, FRMD4A, ZBTB38, SOX13, GALNT2, HVCN1, IGHMBP2, SMARCA2, COPS9, SH3D19, S1PR3, DENND1A, PCSK6, SSBP3, CDC42EP4, SPIDR, MATCAP2, TMEM229B, DEPTOR, CILP, NKD1, AHCYL2, NNT, EIF2AK3, CORO2B, INPP4B, SPIRE1, TRIM15, ECE1, PTPRM, QTMAN, KCNK3, THRAP3, MACF1, NPTN, KCND3, RAF1, GLYR1, MCC, CISH, TNK2, CRY2, IRF4, DNAH11, ITGA11, ABCC1, PHYHD1, MAPK4, CRIM1, JAK1, POLR2F, GBF1, NEURL1B, MBNL2, KLF15, FIZ1, TBXAS1, DHX8, ZPBP2, ZNF395, POLR3A, LIMCH1, CCNY, NKAIN1, PUF60, MREG, XYLT1, IQANK1, TBCD, CERS6, F2, PSMD11, GNAO1, RPS6KA2, LRMDA, PARP8, GNB1, CCDC17, ABCC3, TPCN1, C1QB, SVIL, NCMAP, KIF4B, EFNA5, HIVEP2, NCSTN, FAM131C, CDCP1, ARHGAP26, MOGAT2, RUNX1T1, TRAPPC12, TMEM255B, RGS3, DYNLT1, INPP5A, EFNA1, SGCD, PHGR1, COL14A1, SLC14A2, EPHB2, NDST1, ANKIB1, USP31, ZNF70, TBC1D15, AFDN, ARHGEF10L, CAV2, SLC2A9, DISP2, EGF, RHEX, HPCAL1, CLPB, CDH11, MLLT3, CLPSL2, ARHGEF16, ANKFN1, EEFSEC, CPPED1, CTBP2, SORCS2, ZEB2, OSBPL9, KLF13, CDH23, MKLN1, AUTS2, MAPK6, PMS1, AREG, FLNB, IGSF21, TJP1, DPYS, ACVR2B, IL1RAP, KLHL29, C12orf75, RHBDL3, ADGRV1, DOCK10, KATNIP, CD300LG, MGLL, ARHGAP44, HIVEP3, PLA2G6, RBMS1, TNIP1, SYN2, SUN1, OTULIN, LPP, IL12RB2, NISCH, ZMYND8, RTF1, LRBA, RAB11FIP3, MAPKAPK2, INAVA, PTK2B, SIL1, ATXN1, PC, TPRG1, IQCN, BTBD9, SLC45A4, CALCOCO2, ABR, SEPTIN11, ARHGAP10, GTPBP1, MRPS22, RBM18, GPIHBP1, MED9, ERC1, SPTBN4, RASSF5, FIGN, METTL9, RTN1, CHMP5, RHOBTB1, AGFG2, RAB17, TRPM1, DYRK2, ATP11B, KLHL26, URB1, XPNPEP1, MEGF11, HAX1, DLG5, DPYSL3, RASGEF1B, ZBTB17, CPAMD8, PPP1R12B, GMDS, ATP2A3, FSCN2, MTMR14, RYR1, BID, ZIC1, TXNDC11, ACYP2, CLASP1, SLC12A8, PARN, COL27A1, LRRC1, ASAP1, SERPINF2, ZDHHC21, MTSS1, NSD3, MAP2K3, TRPM3, ZNF488, FLOT1, ADCY2, DDI2, TBC1D9B, HCRTR1, TSPAN18, APBB2, CYS1, CACNA1I, MOB3A, CDC42BPG, MATN3, OTULINL, MANBAL, CSGALNACT1, PARD3, ADNP, ARNT2, CTCFL, ROCK1, EML6, TRAF2, KCNMA1, HYAL4, TTC7A, MTF2, HEMK1, PPFIA3, KIAA0232, DKK3, CHST12, XPO7, FKBP5, PDE11A, RNASEH2C, FEZ1, PEMT, COBL, PBX1, DCST1, ATXN7L1, HK1, EXOC4, TTLL5, TTC17, NBN, UPF1, SYTL3, ZFPM2, RAD51B, GORASP2, MICAL2, R3HDM1, RTRAF, PPFIA4, JAZF1, PDSS2, TRIO, CAMKK1, BACH1, EIF4E2, WASF3, ADORA1, ADAMTS9, PECAM1, ADGRF4, TTLL11, THADA, C3orf18, GRIA2, KLF6, NT5C1A, WDR62, PITPNM2, ROBO4, FAM178B, EPHA4, INTU, LAMA3, KREMEN1, ZFAT, NAV2, ATP10D, GNAI2

Column: 13395_2025_396_MOESM11_ESM.xlsx-T2FvsT2M-DMPs-GeneName
Genes (1371): RNF220, LAPTM5, DPEP1, RTN1, SLC7A8, NIBAN2, RIPOR3, MFAP5, TUBD1, LAMA3, ROR2, PDE8A, SFXN5, PCGF3, CLASP1, ATP10A, CES4A, SLC16A12, ARHGAP10, NEURL3, SIDT1, KLHL29, COBL, ARID1B, ATPAF2, ABLIM3, SLX4IP, LATS2, EGF, CRTC3, GYPC, DAAM2, DNAJC1, OAZ2, BMPER, DTL, NFASC, PLXDC2, PTPRN2, HCFC2, NIBAN1, PCSK5, PITX2, CLIP4, CMC1, PSAP, SLC4A4, CLIC5, SLIT3, ALOX5AP, BMERB1, AP1AR, SEMA6C, TBX19, TNFRSF10B, BACE2, ZBED4, LMTK2, SH3PXD2A, AJAP1, ABR, FAM178B, ERI3, RAI14, ZNF395, ARHGEF10L, PPP6R3, IFT54, TG, AP3B2, RIMS2, FAM184B, NFIA, LRRFIP2, RILPL1, CCDC6, PPP2R2D, ANKRD11, CAMKK1, TNIP1, SERPINF2, PC, OLFML2B, RGMA, UBE2O, KALRN, SPTBN1, RTTN, URB1, USP31, TTC33, COG7, LYPD6, LPP, SMTNL2, MAP6, RGS10, SHLD1, CYP27A1, ATP11A, C5, LRFN2, FAXDC2, ZNF682, PTDSS1, ARHGAP45, CLEC16A, PHACTR3, SLC3A2, ACSBG1, RAF1, NEO1, FHIP1A, SHISAL2A, CCNG2, CD200, LHPP, FGD4, CYRIA, HDAC7, IFT122, HABP2, YAP1, PACSIN2, SPG7, WDR25, DOP1B, ADGRB2, TTC28, TOGARAM2, GCLC, CCDC146, TPCN1, FLNB, SLC39A5, KRT7, HP1BP3, PIK3CA, SRRM3, APPL2, ANK1, GRAMD2A, VDR, GPHN, GINS3, GTF2IRD1, DYTN, ZNRF1, SPOP, RFLNA, GTPBP1, TBC1D14, COPS9, RBM25, MYO5C, MAST2, NCOA3, UNC119B, TBXAS1, LRRN2, KLF7, KIAA1755, ZNF697, MYH14, SYNPO, VTI1A, RALGAPA2, HRH1, LAMC2, TPD52, SCUBE2, PPP1R12B, CPPED1, TMEM8B, FTO, EXOC3, EPHA5, KIAA0753, TRPM1, ZNF707, TMEM131L, UCK2, CLDN14, FAM234A, MTUS1, MPRIP, ERGIC1, PLXNA4, LRRC1, TDRD9, NSD3, RAC1, CHKA, ELMO1, PLCD1, ASCC1, IGSF9B, INTU, PADI1, BACH2, SCO1, AREL1, CNGB1, MYO3B, CTTN, S100A8, PODXL, CTNNBIP1, COMMD1, SYBU, VPS13D, CLTB, CIDEC, GLP2R, MAML3, R3HDM1, RAB10, MRPS27, ALPK3, GRK5, FOXO3, ZNF774, YTHDF1, SBNO2, MFAP4, CCNY, AK8, AP1M1, KANK1, UBE2E2, FLOT1, CAMK2D, DUSP14, CTSB, NEURL1B, ATP6V0D1, ETNK2, UPF1, KLHDC4, NCOA1, RGS8, DYNC1I2, HTATIP2, CDKAL1, CASZ1, EXOC4, ZMIZ2, CIMAP2, SLCO3A1, CYTH1, RBM33, KAT6B, KIAA1671, CORO2B, VMP1, GAB1, MAPK1, BZW2, VAMP5, LRBA, CERS6, STRN3, ADORA1, INPP5K, STK39, EIF2AK3, GRK4, GTF2E2, RNF168, ETV6, IRS1, BABAM2, DENND1A, ITIH5, RGS14, EIF4E2, MAB21L4, KCNB1, SRPK2, RAP1B, CUX1, CFAP99, TMEM181, ITGBL1, DRC8, RASGEF1B, MRPS35, NEDD9, ADAM19, TNS1, SLC25A48, CD300LG, GRB10, MME, MTMR14, NUP93, ATP8A2, SETD3, SZT2, HIVEP3, GNG7, SUPT6H, RRBP1, PHF13, GDI2, ARHGEF16, KLF12, SLC38A6, TBC1D1, C1orf21, HCRTR1, ARID5B, RGS6, ZPLD1, IMPA2, PLEKHA7, L2HGDH, DHX16, RFX3, TNFRSF1B, RSBN1L, CLTCL1, STRN, PARP15, INPP4B, CTNS, RASSF8, LOC400499, COL27A1, SMC6, UNC45B, GATAD2A, ZNF148, WNK2, ITPK1, RIT1, CD38, TTC13, IGF1R, UBN1, ZMAT3, ZNF487, HIP1R, EXTL3, FBXO31, LRIG1, EMC8, HEMK1, MAPK10, HECW2, JUP, MYH3, FGD3, KIF4B, PYGB, ABCC5, TTYH3, RPS6KA2, SERPINB6, DKK3, PIP5K1A, ABTB2, VAC14, GPIHBP1, APOL3, SLC45A4, CIT, RBPMS, GLCE, NFIX, CMIP, SH3RF3, GFRA1, POC1B, SVIL, DOCK9, ATOH8, BTBD9, TMPRSS4, C22orf31, RNF39, NBN, PLEKHA6, WNT3, CEP68, RHBDD1, MACF1, ESRRG, TOM1L2, PKNOX2, MED15, ACVR2B, MTSS1, HIVEP2, DDO, PPP1R13B, TPM1, VWA3B, MYLK, ARHGAP44, DNAAF9, ZFHX3, ZNF696, MYOF, GABRR2, NUAK1, ACSL1, GALNT2, TENT5A, P4HA3, ZBTB7C, MED24, KCNQ5, OTULINL, CDC27, KIF21B, GYG1, PSMB7, KCNK9, SIL1, ALDH1L1, CATSPERD, RORA, MYH9, CYP3A5, EXTL1, USP16, ASIC1, CCHCR1, GRM3, PRIMA1, CCDC17, FAF1, PDZD8, CBL, CLPSL1, SLC35D1, ADAMTS12, MANBAL, TRABD2B, STXBP5L, TRIO, MAGI2, SH3RF2, LHFPL2, SORT1, EIF2AK4, OSBPL9, N4BP2L2, MTHFSD, NTM, QTMAN, SORCS2, VPS45, SCUBE3, HSPA12A, SOBP, MAPK8, DAB2IP, NALCN, LDLRAP1, CAMK2B, PDZRN3, CPAMD8, THRAP3, DDAH1, HAX1, PLPPR4, GRIA2, KMT2E, ZNF273, MSI2, CPVL, CCL2, PPFIBP2, CDHR3, CNOT2, RBM47, AGBL1, MED9, BMPR1B, PPP1R27, FKBP5, BMP6, GLG1, BAIAP2, MYO18A, MYO18B, CD82, CTXND1, SPATS2L, CDK13, NSD2, ZBTB46, AOPEP, MAP4, ARHGAP35, ATXN10, PARD3, NKD1, CACNA1C, HPCAL1, ZNF423, FGD2, MPP3, TRAPPC10, JAK1, LBHD2, CD79B, JAZF1, FIZ1, PRDM16, SYN2, RABL6, ANXA4, GNAO1, TTC22, SGMS1, EPAS1, AP4S1, ADAMTSL1, TSPAN18, RBM20, HYCC2, DHX8, ADAMTS17, PDE6A, KLHL26, OGDH, CRACDL, PITPNM3, ACRBP, TIAM2, KCNH7, MGAT1, CARD14, CAV2, NFIB, PTPN1, PREP, TTLL11, TTC21A, ERC1, CDH13, FIGN, SOX13, NR4A1, SH3BP5, RUNX2, SLC9B1, ZFAT, EPHB2, CTBP2, FOXK2, NBEA, ZDHHC14, PCCB, NKAIN1, SDK2, TMPRSS3, CNDP1, MPPED2, ASAP1, SNX29, SERINC2, ZC3H4, PLB1, ROR1, ST6GALNAC4, SHISA4, CAMK2G, SETBP1, SMOX, GFM1, KREMEN1, PRKG1, RNF10, ITPR1, USP7, PDSS2, NLK, OTULIN, KSR1, MBP, SATB2, NEDD4L, TMEM255B, TNRC6A, ABHD2, HECW1, PANK4, SURF4, GPRC5C, ADCY2, CAPN8, CCDC88C, MTCL1, CCNL1, MAML2, RTF1, CLPB, PPME1, SRRM4, SGCD, ADK, EDC3, LRRFIP1, SIX2, CSRP1, ZMIZ1, NEDD4, ZNF473, CYSTM1, XPO7, ZNF827, BCR, USH1C, ABCC1, PARP10, HCK, ATXN1, MEGF11, IL22RA1, USP36, SH3BGRL2, MCC, AKT1, PKD1L2, PTPRR, FAM131C, DCLK1, ZNF532, ANK3, FSTL4, GGT7, SLC30A8, NTRK3, EIF2B5, SFI1, ID3, ABLIM2, KLHL3, FRRS1, IRF2, ZNF385C, HGD, AFAP1, MTCL2, TMEM120B, ST3GAL1, PEMT, TMEM131, APBB2, DKK4, ZEB2, LRMDA, GPR107, PLCL2, CRADD, SHROOM3, ATE1, SEPTIN11, MYO5A, SLC2A1, RNF34, XPNPEP1, IL2RB, CACNA1I, MXI1, XYLT1, ZIC1, MAN1C1, KCND3, FAM13A, LORICRIN, MOB3A, SCFD2, CNIH3, ATP2B2, PCSK6, GSDME, RXRA, TRRAP, ADNP, ASB13, NISCH, DIP2A, CABCOCO1, TDRD1, ARFGEF2, SLC12A7, VAV3, CCDC158, KDM2B, SAXO6, MITF, NUDCD3, SON, MFHAS1, ABCA8, LMF1, SMNDC1, GOLGB1, HEMGN, RNF19A, AGFG2, CDH23, INAVA, CEP112, PUM1, ATP2A3, TANC1, TSSK3, CDC42BPB, SCARB1, CLMN, ZNF488, SLC38A1, NXN, GPR176, WDR90, CD6, LTBP1, ROCK1, SLC2A9, TNRC6C, RPH3AL, ERCC4, SDK1, JARID2, FSCN2, ENO1, COL23A1, TFCP2L1, EML6, DEPTOR, ITGA11, ADAMTS8, SSBP3, TRERF1, NSMF, NCK2, CDH16, ECHDC1, MAP3K7CL, ANO6, PDP2, OVOL2, SMYD3, ARHGEF12, ENPP3, COL13A1, PGAP2, ITGAX, SND1, TNS3, FOXN4, CYB5R2, BID, CHN1, PLAT, NPHP1, AAK1, BICRAL, SMOC1, DDR2, SLC6A6, WASF3, RAD51B, SHC3, VPS37B, DPH6, EML1, ZBTB20, SOX6, EYA2, ZNF217, PIP4K2A, ARRDC5, TMEM184A, ZNF704, SLC10A7, LRRC4C, GLDN, CLPSL2, N4BP1, PACS1, KCNS3, KDM4B, KCNN3, RAB11FIP3, LYN, RCSD1, LIMA1, EEF2K, COBLL1, NR2F2, ATP9A, IGSF21, ABHD6, GPA33, ANKFY1, NDRG4, SLC6A9, FARP1, MAPKAPK2, RAP1GAP2, PHAF1, MERTK, TTC7B, C11orf21, LPIN1, PGM5, SLC34A1, USP10, BCL9, MATN3, MTA3, FNIP2, C7, BCAR1, PSMD11, TTC23, FHOD3, SHANK2, ADAMTS2, ACOT11, CISH, SMAP2, ZC3H3, EPB41L4B, DGKH, NR3C1, ILRUN, NR1D2, POMC, ADAMTS9, TAF5L, ALPK2, HTR7, MEAF6, C1QB, SH3TC1, PCCA, PEX14, ACYP2, VWF, TCF7L2, RPTOR, SPIRE1, WDTC1, MAP2K3, MKNK1, SEMA4B, SNAP47, IFT43, PEAK1, FHDC1, RUVBL1, IFI44L, ARHGEF4, TRIOBP, SPECC1, TLL2, TBC1D9B, MCFD2, KIF3C, COL4A2, PARN, RIC8B, CRIM1, ABLIM1, LYRM4, CDC42EP3, SLC38A3, ST3GAL6, TSPAN5, PRMT2IP, KDM3A, P4HA2, LRRC74A, ZFYVE1, ANXA11, ATL2, HYAL4, C1QL4, MRAP, RRAS2, HEPACAM2, SCOC, TP63, FAM168B, COX19, ESR1, LCOR, KCNK3, LGR4, DISP2, LTBP2, CACNA2D3, GMDS, IRF4, CHRNA2, STK3, SLC12A8, CSF1, GTF2F2, C12orf75, MAP2K6, WDFY2, SORBS1, CAB39, TENM4, PPFIA4, LYPD6B, KSR2, SNX33, VANGL1, ZNF407, RHBDL3, ZFYVE28, SH3BP4, CDYL, DAO, RAB17, DLG5, OSR1, CTSE, LCMT1, COPS3, SIPA1, BRD3, SAMD11, AIMP2, ITPR3, AUTS2, GLYR1, AKAP8L, IQGAP3, LIPA, STRBP, KCNMA1, TNFRSF1A, SLC39A10, BACH1, CASKIN1, E2F3, DAAM1, COX10, RABGAP1L, CTCFL, DISP1, PARVB, PLXNA2, CCNJL, LTF, NAA50, CAV1, PLEKHO1, TXNDC11, ABCA4, POLR2F, GRIP1, EMILIN3, ANKRD44, CCKBR, GCN1, SLC36A4, PTPRM, SMPDL3A, NCKAP1, CHST12, MOCS1, NPTN, AOX1, TP53BP1, PAQR7, NT5C2, ZRANB1, AGBL4, SDCCAG8, CHCHD6, IQCN, SLAIN1, RND3, GNB1, SNTB2, ZBTB38, EFNA1, TBC1D22A, PROC, OSBPL2, DHRS7B, ARHGAP18, NIF3L1, EXOC6, TJP1, GBF1, RGS3, AHCYL2, DOCK10, MARK3, RUNX1T1, SH2D4A, RANGAP1, TNRC6B, TMEM175, SYTL3, KLF13, GNAQ, AKR1A1, WDPCP, POU2F1, KMT2A, MIDEAS, EXT2, SH3TC2, ASTN2, CYB5R3, SLC6A2, LDLRAD3, SYN3, IL9, AKT2, TIGD6, YEATS2, KCTD1, ARMH3, IQCK, ZNF652, PRKCE, PRKCH, SRGAP3, ARHGAP23, NPAS3, CDH22, SP100, DDX24, FNDC3A, NSMCE2, TBC1D8, LZTS1, IGSF22, GRIK5, KATNIP, KCNK7, CAPN5, GLI2, TMOD1, KCNAB2, PIK3CB, CA10, NFKB1, GALNT11, SSR3, PPP2R5C, CCDC177, SNRK, PTPN5, RPS3, IKZF1, CASQ2, ITPRIP, TGFBR2, COL14A1, CSGALNACT1, WASF2, DCST1, FRMD4B, NLRP1, TNFAIP2, PDE4D, PDE4B, SCCPDH, CPEB3, RARA, RBFOX3, RNASEH2C, RBMS1, FRS2, DUSP4, IL12RB2, CCN2, ILF3, MAPK4, RASD2, PIP5K1B, KCNA2, SLC17A9, TSPAN15, RAPGEF4, HSF2BP, GNL1, MORN3, DTNBP1, DPYS, GSE1, PPM1D, STK10, PALM2AKAP2, PHYHD1, ZBTB7B, MAGI1, RERG, UBA2, MIA2, SLC66A2, KRTAP29-1, MAPRE2, IGHMBP2, RHEX, NACC2, GREB1, ANKIB1, TMPRSS13, RTN4RL1, TEAD1, KLHL12, SUN2, RCAN2, MDGA1, CHD6, SPOCK1, UBFD1, GRIK4, SMARCA4, YWHAZ, WWC1, HDAC4, EPHA4, ELF1, MYLK3, ELL, HK1, TFEB, BBX, STK24, NUP98, LARGE1, CEP85L, TRAPPC9, SOFU1, F2, MB21D2, ARHGEF7, EFHD1, FRMD6, FAM234B, CDCP1, MGLL, BRIP1, RREB1, TCF12, ESRRB, HSPG2, PANX1, STRIP1, CTNNBL1, PXDN, HVCN1, ABTB3, PCED1B, MATCAP2, PHLDB1, SEC22C, MON2, EPB41L2, ADGRV1, INSR, MTLN, SEMA3C, FAM110A, UBE3D, ATF6, GPRC5B, ATP6V0E1, PDE4A, GFRA2, SMAD7, RNF122, RPS6KA5, TAX1BP1, TTLL5, FAM124B, VOPP1, FAM110B, CDK14, THSD4, CFAP61, METTL9, KANSL3, PBX1, BDH1, GALNT18, SLC14A2, TTI1, PRKAG2, MKLN1, PVALB, PTPRG, NR1I2, CA6, UBR4, DEGS2, NUFIP2, EXT1, JDP2, TPRG1, ZHX2, NCK1, SPATA21, FARP2, RBPJ, YWHAE, IKBKB, ASB15, NEK7, NCSTN, SLC22A5, SEMA6A, SORL1, PRDM8, SEC24D, UBASH3B, MOGAT2, WWTR1, AKAP13, EEFSEC, AGAP1, SEPTIN9, GRID1, FBXW8, APIP, PTGIS, TLE1, RPS6KL1, SSBP4, INPP5B, TTC17, KIAA0232, OPRD1, ARHGAP39, MT2A, SCN4A, C2CD2, FBLN1, POMGNT1, IQANK1, PTK2B, CACFD1, CDS2, RASSF5, MAPKBP1, TTC9, INPP5A, MAP3K13, KLF15, PDE1B, GNAI2, BCL2, ABCC3, PRMT8, PECAM1, TNK1, ITGB5, PLPP1, TTC7A, IL31RA, PUS7, BLM, ARNT2, FOXP2, WDR62, USP35, PITPNM2, ARHGAP26, HSPA13, GRAMD1B, RASSF4, ACVR1, DYRK2, PKP2, CXCL8, MAPKAP1, PRKAR2A, CACNA1D, STIM1, NAV2, WDR20, MEIOSIN, PXT1, UBAC2, SLC22A23, CDH11, BRF1, DNAH11, SPARCL1, LDLRAD4, ATIC, GPR156, USP14, CD226, ALDH1A1, MGMT, NSMAF, TSC2, USP4, PARP11, RTRAF, TPCN2, LHFPL6, PHGR1, POLR3A, ZNF45, EZR, OTOF, KRT6A, PRRC2B, ZNF782, RP1L1, NDST1, CDC37L1, RYR1, SMYD4, DNAH17, TYW2, ARID1A, ATXN7L1, CPA1, NOS3, DGKZ, SEC14L1, PRKN, TBCD, THADA, PIEZO2, FRMD3, MLLT3, SPIDR, SLC12A4, ACAD8, NTRK2, HAND1, PSTPIP1, ENG, MACROD2, CNOT4, PRAG1, CALCOCO2, STK32C, SAMHD1, ADARB2, ARHGAP12, SERINC5, SMARCA2, DCPS, HMOX1, ODF2, VPS16, PLA2G6, TRAPPC12, ZNF638, PLK5, ZMYND8, LIMCH1, DNAI1, FYB2, ZNF70, ADARB1, ZNF618, CPM

Column: 13395_2025_396_MOESM11_ESM.xlsx-WMFvsWMM-DMPs-GeneName
Genes (1258): ARID1B, ATXN7, DPYS, RNF19A, SEMA4B, SLC7A8, RIMKLA, ANKRD11, FOXP2, SOX13, TMEM131L, PDLIM7, SLC22A5, C2CD2, HPS4, GRIK4, DOCK10, MAPK6, ZYG11A, JARID2, SLC7A6, FRMD4A, APOH, CD6, TBC1D22A, DDI2, PSKH1, HYAL4, APPL2, MTSS1, ANO7, DNAAF9, SLC25A12, ZNF395, SLC12A7, CILP, RPS27L, JPH2, KMT2A, LMTK2, IRF4, PCDH9, KCNS3, RFX3, WASF3, USP31, ARHGEF12, SLC6A9, ZFYVE1, TRIM5, PGBD5, COBL, WDR25, PLXND1, RNF182, ADNP, SORCS2, MKLN1, PDE11A, INTU, GNL1, HECW1, GRIK5, GMDS, CORO2B, SDCCAG8, CHSY1, CYP27C1, ARNT2, QRICH2, AJAP1, TEAD1, AP4S1, BAIAP2, CYSTM1, FAM168B, GRK4, ZDHHC14, SCN8A, CKAP4, ZNF70, IKZF1, WWC1, KDM3A, LMBR1L, MACROD2, DNAH17, HS3ST6, PIEZO2, FLI1, APBB2, CCM2, ERGIC1, SCUBE2, HCK, ASTN2, SVIL, HSPB8, CYP27A1, CERS6, CLEC16A, TANC1, MYO3B, ZBTB7B, COPS9, THADA, MORN3, SLC34A1, ANGPT1, RNASEH2C, IRF5, DISP2, STRBP, WNT5B, ZNF487, MAML3, COG7, ACAD8, MAB21L4, VPS13D, CARD14, PNISR, TTC23, SYNE1, CDC42BPB, SLC45A4, NDRG4, ZSWIM6, STON2, CD226, KALRN, YAP1, CHRNA2, GGT7, NUCLEOLIN, CAV2, GPRC5B, LHFPL6, SLC6A4, MTMR12, CSMD2, DPH6, MRPS35, ABCC3, FKBP5, AFAP1, CSF1, CDH11, THRB, STRN, KANSL3, BNC2, VMP1, RNF122, VPS28, SMAD4, IKBKB, AP1AR, TSPAN18, TCF7L2, COX19, CRTC1, PARVB, DNAJC1, CACNA1I, PCCA, CHCHD6, YAF2, CEP85L, NT5C1A, MTUS1, ARRDC5, NBN, UPF1, PLA2G6, GSE1, CDC42EP3, PLEKHA5, ANKRD28, RASA3, DCTD, CDC37L1, SFI1, DCLK1, COL4A2, FNDC3A, CTCFL, ARMH3, ADCY2, ITPRIP, DLG5, SETD3, SAMD11, IGF2BP2, MAGI2, UBE2QL1, EFNA1, PIP5K1C, ABCC5, FHDC1, VAMP5, RGS14, TSPAN5, DPPA5, ITIH3, CPPED1, NISCH, RABL6, SIL1, KLF13, URB1, TDRD9, MARK2, BDH1, ABCD3, TMEM92, CARM1, NSD3, ERI3, CDHR3, SH3PXD2B, MANBAL, KIF4B, GFRA1, GCN1, COPS3, TGFBR2, CTBP2, ARHGAP24, BCL2, TMOD1, PYY, NAV2, ERCC6L2, BBX, PANX1, RPS6KA2, ZC3H7A, SMTNL2, DTL, LCMT1, MMP2, TRAPPC12, FBXO31, EPAS1, RASSF8, AGAP1, SPG7, RCAN2, CNIH3, ZFHX3, FLNB, TIAM2, HTRA1, GPRC5C, MIDEAS, TPRG1, SLC9A2, GLP2R, GTF2F2, MAP4, MRAP, RUNX2, DAO, FARP2, FRMD3, MAPKAP1, AKT3, SHROOM3, QTMAN, SEPTIN9, CMIP, ADSS2, NTM, GRK5, PANK4, MPRIP, TRABD2B, ALDH1A1, PKP2, ATP6V0D1, RRM2, IQGAP2, GYG1, RAP1GAP, ATOSA, HDAC4, SCAND3, USP10, EXOC6, LRRC32, YBX2, HEMGN, PDPN, FOXK2, CIDEC, NUDCD3, NCALD, COL23A1, RREB1, TMPRSS4, TRIO, TBC1D8, ADGRF4, AKAP8L, CYTH1, HHIPL1, PRKN, BMP6, ZBTB16, IGSF21, MED15, SERPINF2, ANKRD44, CLPB, ZNF273, EML6, LMF1, KIAA1217, SSBP3, OPRD1, SORL1, TCF12, ABLIM1, S100A8, ITIH1, CCNJL, CD38, SAV1, GBF1, UBASH3B, CBLB, NKD1, ETNK2, POLR3A, SMOC2, FBXL13, NBEA, NCK2, SLC16A12, MBNL2, RIPOR3, NACC2, GSR, TRPM1, ATP11B, ARHGEF16, ADAMTSL1, ZBTB38, TTYH3, FNIP2, UPB1, TNIP1, SYTL3, TBCD, GSDMB, APOA5, LRRFIP2, NDST1, PITPNA, STK3, GPHN, PLCH2, CNDP1, FEZ1, WWTR1, GRID1, CDH13, ITPK1, PUF60, ARPC5L, COMMD1, NIBAN2, SLC5A10, PPFIA4, MATN3, SLC6A6, TIGD5, CAV1, TMEM182, ZFAND4, ADORA1, PTDSS1, CPM, MED24, IGHMBP2, SNX29, SLC14A2, ST3GAL1, PRKAG3, RRAS2, ATF6, KCTD1, LAMA3, CDK14, PLXNA2, TMEM131, LOC400499, AOPEP, FAM131C, KLF12, GRAMD2A, RUNX1T1, BACE2, SPIRE1, ATP2B2, SHANK2, EHD1, NFYC, MYO5C, MEGF11, SKI, RTTN, ANKIB1, RAB17, FAM234B, GLI3, TTI1, MYO6, CPEB1, LORICRIN, SLC38A1, TCFL5, SPOP, TMEM255B, NSD1, ZNF407, GTPBP1, ROBO4, GTF2E2, TOM1L2, RAD51B, MYH14, LRFN2, SDHB, GLYR1, KCNMA1, SPON1, TTC7B, TMEM201, MROH1, ACVR2B, MOB2, IQCE, DSCAML1, STK35, GRIP2, MERTK, CTNNBIP1, ATL2, MCFD2, AKAP8, ACTN1, CRADD, SFXN5, TTLL5, RETREG1, NXN, SMTN, LRRC1, MARK3, ARPP19, GRB10, SMARCA2, CAPN8, ZNF707, BCR, CDH23, SNX31, CES4A, KATNIP, CLASP1, ASB4, KIF16B, CDCP1, ST3GAL6, CSGALNACT1, SCARB1, HPCAL1, CALCOCO2, CPAMD8, SLC8B1, DNMT3B, CTNS, SLC38A3, PMS1, BTBD9, JUP, FAM81A, PXDN, PRKG1, SUPT6H, VAC14, ITPR2, GFPT2, ENTPD4, NFIA, FGGY, RAF1, STK32B, RAB12, GAA, FAM234A, PDZRN3, TJP1, GTPBP2, DDR2, ARHGAP10, ARHGAP35, IL1RN, CDKAL1, DKK3, HS1BP3, BAHD1, ALPK2, ME1, EMILIN3, ADAMTS17, PC, KAZN, LRP6, CCR2, MYO10, MFAP4, OTULIN, FSCN2, UNC119B, GRIA2, TRAF7, MEF2D, YTHDF1, CTSE, SDK1, PUS7, SF1, DEPTOR, CLMN, DUSP14, SEC24D, EXOC3, GFOD1, STIM1, ZNF704, MCC, RAB1A, NUAK1, NNT, MOGAT2, JAZF1, CDA, CREBBP, EBF3, ERC1, TCTN1, RHBDD1, SMG6, UBR3, PPP2R2D, PLCB1, LYPD6B, HCRTR1, GABRR2, LDLRAD3, RAP1GAP2, CD58, PHGR1, ATG4B, BABAM2, PSMB7, FAM193A, STK24, TBC1D9B, TNFRSF1B, SIPA1, ANK3, DYTN, PLB1, NSMCE2, ZBTB20, SCOC, PARN, RNF168, WDPCP, RAPGEF4, CARMIL2, XYLT1, CD300LG, ROR2, NEO1, RUNX1, PCSK6, COX10, TRPM3, GFM1, RBPJ, AUTS2, CSRP1, AK8, HDAC7, TRAPPC3, DHRS7B, FAM184B, CYB5R3, REEP5, EFNA2, SHLD1, SLCO3A1, MACF1, XPNPEP1, ABCC1, CHKA, LTBR, SCAMP2, USH1C, NTRK2, TMTC1, PBX1, NR4A1, EDC3, SLC7A11, SOX6, SCO1, ABR, MATCAP2, HSF2BP, SMAP2, RHEX, MITF, NKAIN1, RSPRY1, WFIKKN2, KLF15, XPC, SP100, ADGRV1, CCNL1, TECPR2, ITGA11, OTOF, SECTM1, NFS1, SMYD5, ANKFY1, ESRRB, ZMYND15, HES2, FGD2, CTSB, EGF, NUP98, PPFIBP2, C1orf21, DAGLA, NPTN, RTRAF, KCND3, DIP2C, GNAI2, RASGEF1B, TYW2, PDSS2, TRRAP, BID, GULP1, MOCS1, TAX1BP1, PRKAG2, ZDHHC7, CELA2B, FBLN1, ENG, MPP3, LYRM4, TLE1, RPH3AL, LRMDA, SIDT1, CASZ1, TFCP2L1, DPF3, FAM53A, MYOM2, ZNF682, NKAPL, ZMYND8, DYRK2, TXNDC11, AMBRA1, MAGI1, RALGPS2, SPATS2L, MTOR, MOB3A, OVOL1, SUN2, CAB39, TIGD6, GNB1, PTPN1, PITPNC1, PTPRK, PPP2R5C, TTC17, NCSTN, RASSF5, CLIC5, RGS8, PUM2, HLCS, ZNF696, SCN4A, DPYSL3, PSMD11, ZNF469, CRACDL, ZDHHC21, PLXNA4, MAFK, ATXN10, PARP16, ATPAF2, SBF2, ARHGAP44, BAHCC1, ATP2A3, MLLT3, ETV6, KRT6A, DIP2A, KIAA0753, PEX11G, ITGA2, WDR90, IDH3A, LIN9, SCUBE1, HEMK1, IFT43, PDE4D, SETBP1, NLRP1, RBM33, CLPSL2, ARHGAP18, ODF2, CAMKK1, DPP3, WDR59, LRP4, DENND1A, BLM, TNS1, PPP1R12B, MRAS, UCK2, CHD6, FADS3, RGMA, SMC6, TGFBR3, GATAD2A, TBC1D1, TMEM181, NEDD9, FOXN4, PARVA, GNG12, GAB1, INAVA, PACSIN2, SORT1, SLIT3, TGM7, CCDC88C, SYNPO, TTLL11, IL31RA, IQCN, ACACB, LARP1, RBM18, KCNN1, SLC12A8, AOX1, PTK2B, SMARCA4, TPD52, ZFHX4, PPP1R9A, JAK1, SSC5D, SEPTIN11, NPAS3, PALM2AKAP2, CABCOCO1, NSMF, PRKCH, FAM13A, PLAT, RBMS1, TTC33, ITGB5, FGD4, CTTN, AGBL1, NCKAP1, KRTAP29-1, PARP10, LTBP1, SAMHD1, RORA, SURF4, ZFAT, ROR1, CACNB4, ZNF697, MTHFSD, RPTOR, CD79B, GXYLT1, MED9, PARD3, SLC3A2, ZIC1, ZNRF1, LCOR, BACH1, CACNA1C, STRN3, HAND1, PTPN21, RTN1, ARHGAP26, DTNA, DPYSL5, FGD3, NEK7, HCFC2, PAX2, MEAF6, MME, KCNB1, TOM1, LRBA, C22orf31, SRGAP3, MAP2K3, MAPKBP1, CFAP99, NPHP1, GRAMD1B, LRRC74A, RTN4RL2, MTA3, GSDME, CLTB, KDM4B, GNAQ, TLE6, MSI2, RXRA, P4HA3, PIP5K1B, METTL9, SIK3, DKK4, NID1, EXT2, KMT5A, QDPR, TDO2, PLEKHA6, ARID1A, AGAP3, MEIOSIN, SCRN1, CCDC17, IGF1R, SPTBN1, RP1L1, TENT5A, SLC17A9, GTF2IRD1, DENND2B, HVCN1, ATP10A, UBE3C, POLR2F, VPS18, SIM2, PARP11, LIPA, GOLGB1, RILPL1, PLD1, HIVEP3, NF2, SH3TC1, COL14A1, RANGAP1, SLAIN1, PAK2, NCOA3, LGALS3BP, PPP1R7, IL12RB2, IGSF22, ELL, THRAP3, EPHA6, OSBPL9, CDK6, SEC14L1, EIF2AK4, KCNQ5, EML1, ADAMTS12, KDM2B, CCKBR, MIB1, STRIP1, KAT6B, ARHGEF10L, TPM1, POU2F1, SULF2, PHACTR3, DNAH11, ATP6V0E1, CDH22, MIA2, EIF2AK3, LPIN1, EIF4E2, UBE3D, KIAA0513, TNRC6C, LAPTM5, ARHGAP45, MGLL, SNAP47, PEMT, TYK2, ATXN1, MFNG, LRIG1, PRRC2B, TTC7A, IL9, DCST1, NPPC, MTCL2, ALOX5AP, MRPS27, CISH, PLCD1, HAX1, SH3RF2, ADK, ZC3H3, DAAM2, PDE4B, ZNF652, EXOC4, CACNA2D3, EZR, KCNK9, C5, RTF1, KMT2E, CPVL, VPS53, ASAP1, ARHGAP23, KLHL29, GREB1, SLC22A23, TMEM229B, USP7, PTPN5, PACRG, SLC30A8, ARHGAP39, VIT, RYR1, C1QB, ILF3, BTRC, IFI44L, HK1, TNFRSF1A, OLFML2B, GNAO1, FNDC3B, SPARCL1, ASB15, WDR20, PIK3C2A, CCL2, NLN, PCGF3, ABHD2, MBP, AP2M1, MYPN, CHN1, JADE2, KCNK3, RBM20, PTGIS, KSR2, WDFY2, IQCK, DDX24, C8orf34, COL27A1, ZNF618, GLI2, ARRB1, ERI1, PLEKHA7, RNF10, RBM25, SH3BP5, WSB2, MGMT, KIRREL3, PDE6B, SLC37A1, FAF1, CLK1, EPHB2, ZPBP2, ELFN1, SRRM3, SPIDR, KLHDC4, CPNE5, NEDD4L, ABHD6, TTC21A, AHCYL2, PLPP1, SMIM24, IRF2, IQANK1, FAM178B, PGAP2, GALNT2, MAP6, CIT, KIAA1671, IFT122, PPP1R13B, FIZ1, CCDC6, TSSK3, SHISAL2A, ATXN7L1, TRAF2, KREMEN1, SLC66A2, CNGB1, SFT2D2, GPR107, ADPRHL1, GNG7, ZNF473, CRIM1, VPS45, RAB40C, PLXNB1, EEF1D, UBE2O, PECAM1, FRMD4B, C12orf75, ARID5B, LRRN2, TPCN1, ALPK3, MYO5A, RUVBL1, MYLK, MAP3K13, IGFBP4, CDS2, SLC2A9, RHBDL3, XPO7, WDR81, HECW2, WDR62, NKD2, PHYHD1, KLF7, CCNY, GSTO1, ZNHIT6, NUFIP2, CPEB3, TASOR, SYN2, TENM4, FHOD3, PHF21A, DOCK9, MAPK4, ATE1, PTPRM, GPA33, PSTPIP1, FAM107B, GPIHBP1, ZEB2, DAPK2, PCED1B, LTK, PFKP, SATB2, MYT1L, TNR, USH2A, UBFD1, DHX8, TNS3, KCNK7, MTMR14, RGS3, ODAD1, GFRA2, GABRB2, OTUD7A, UBR4, MICAL2, INPP4B, TNFRSF19, CPA1, OTULINL, LGR4, CCKAR, ERICH1, RCSD1, BRD4, SMYD3, PPP6R3, SERINC2, GPR37, SERPING1, LRRFIP1, ADAMTS9, BMPR1B, INHBC, OSBPL10, ADAMTS2, PHLDB1, KIAA0232, ACYP2, MYH15, VANGL1, CEMIP2, ABCA8, SLC17A7, LIMS1, DOP1B, LDLRAP1, ILRUN, PIP4K2A, ATP11A, ABTB2, SMPDL3A, EXTL3, CNOT4, MAST2, FTO, PLEKHG1, DAB2IP, SLAMF8, FIGN, SMOC1, FLOT1, TSC2, GYPC, SLCO4A1, FAM13C, FYB2, ANK1, LDLRAD4, MYH9, TPCN2, SND1, ZNF423, SH3BGRL2, CENPO, ZBTB7C, ZMAT3, KCNA2, MAP1LC3B2, ZNF488, SH3PXD2A, TNRC6A, EPB41L4B, SH3BP4, FOXO3, F2, FRRS1, FAM131A, CD300A, CHST12, PYROXD1, TLR5, N4BP2L2, MT2A, TRPS1, USP16, LTBP2, LHPP, ESRRG, SLC2A1, TSNARE1, AKAP13, ELF1, NR1I2, TBC1D14, SPOCK1, ABCC12, TFDP2, SGCD, AAK1, PITPNM2, PCSK5, HIVEP2, CACNA1D, TFEB, LCLAT1, ENPP3, HABP2, ARK2C, UBE2E2, BCL9, SAMD4A, FRMD6, KLF6, CAPSL, INPP5A, EEFSEC, PDE4A, VTI1A, KLHL26, LPP, LIMCH1, NUP93, MGAT1, COQ2, C1QL4, TMEM52B, HYCC2, ECE1

Column: 13395_2025_396_MOESM11_ESM.xlsx-Interaction-DMPs-GeneName
Genes (26): DOCK10, ZNF488, PARN, SLC30A8, FHDC1, EXOC4, PEMT, EEFSEC, SLC14A2, MAPK4, SEC14L1, DHRS7B, KLHL29, ITPRIP, WDR20, RAPGEF4, DAAM2, CIT, SLC39A10, BMPR1B, SFI1, MAN1C1, SLC22A23, NSMCE2, SMOX, CRADD

Column: 13395_2025_396_MOESM11_ESM.xlsx-T1FvsT1M-DMRs-overlapping_genes
Genes (37): SCAND3, RPS6KA2, MFAP4, DOCK10, TRAPPC12, ABCC1, PRKCA, TBCD, INTU, CDCP1, CCDC17, QTMAN, SLC2A9, KCNK3, PLA2G6, MANBAL, PHYHD1, TTC17, RNF39, KIAA0232, POLR2F, GPIHBP1, CRIPTO, CCNY, EFNA1, AHCYL2, KLF6, ZNF696, AKAP13, HVCN1, ZNF488, ATP13A4, MAML3, C1QB, CTNS, CTNNBIP1, MAPK4

Column: 13395_2025_396_MOESM11_ESM.xlsx-T1FvsT1M-DMRs-symbol
Genes (32): MFAP4, ZNF488, CTNS, DOCK10, CTNNBIP1, HVCN1, KIAA0232, PRKCA, MAPK4, PLA2G6, TRAPPC12, CCNY, RPS6KA2, EFNA1, AHCYL2, TBCD, ZNF696, CCDC17, ABCC1, KCNK3, RNF39, SCAND3, CDCP1, TTC17, QTMAN, KLF6, INTU, AKAP13, POLR2F, GPIHBP1, MANBAL, MAML3

Column: 13395_2025_396_MOESM11_ESM.xlsx-T2FvsT2M-DMRs-overlapping_genes
Genes (180): CTNS, METTL9, GYG1, DISP2, PSTPIP1, CHST12, SMAP2, C1QB, TTLL11, POLR2F, DAAM2, SHANK2, CLIC3, PRKCA, MFAP4, BLCAP, FAM234A, BAIAP2, LARGE1, MANBAL, SORL1, DYRK2, KIAA0232, NDRG4, RNF168, SLC22A23, ZNF696, ALPK2, ATP13A4, CTCFL, RNF19A, RGS3, EIF2B5, N4BP2L2, TRAPPC12, PRDM16, AFAP1, CD300A, PIP4K2A, CTTN, TMEM255B, FLNB, CCDC17, SLC2A9, C11orf21, ZNF488, KCNK3, LMTK2, GAS6, DUS2, MEGF11, AHCYL2, QTMAN, GGT7, TXNRD2, BBX, CISH, PLEKHA7, ABCC1, MAML3, RAPGEF4, SMOX, CCDC40, SFI1, FBXO31, FKBPL, RNF10, RBPJ, GPIHBP1, MAPK4, UQCC3, EML1, DIP2C, ENC1, BRD4, ZFHX3, SFXN5, USP4, RP1L1, WDR90, MTCL1, COPS3, CTSE, PHYHD1, PGAP2, NAV2, MACF1, EFNA1, RASSF5, PCGF3, CACNA1I, ITPRIP, PITPNM2, ARHGEF16, PSORS1C1, MITF, ZC3H3, PLA2G6, ALDH1A1, GNAI2, BSN, EML6, RNASEH2C, COPS9, TBC1D9B, COX19, RXRA, GLP2R, ID3, BLM, SLC3A2, PC, COG7, MKLN1, NIBAN1, IRF4, ATP10A, ZMYND8, CFAP99, CTNNBIP1, EEFSEC, AKAP13, PARP10, ATP11A, MTHFSD, TSC2, ABLIM1, DEGS2, CRADD, ACAD8, TTLL5, RALGAPA2, VPS16, RPS6KA2, CCKBR, CIDEC, ABR, TUBD1, SYNPO, TMEM232, GALNT2, ITPK1, IFI44L, SNAP47, EXTL3, SOX13, OSBPL9, TTC17, NUAK1, RREB1, ZNF697, TRPC3, TBX5, SLC22A5, TRPM1, LIPA, ZNF618, IGHMBP2, MOCS1, EXOC3, ATXN1, SLAIN1, ITGA11, HVCN1, INPP5A, CDCP1, MCFD2, PLAT, DAO, RNF39, FYB2, NUDCD3, ATP6V0D1, HCK, MED15, CCNY, RTF1, C2CD2, FRMD6, KLHL29

Column: 13395_2025_396_MOESM11_ESM.xlsx-T2FvsT2M-DMRs-symbol
Genes (157): LIPA, MFAP4, PC, CIDEC, CCDC17, KLHL29, ATP10A, PIP4K2A, PLA2G6, EML1, ZC3H3, RPS6KA2, EFNA1, COPS9, GAS6, ATXN1, GGT7, FRMD6, ZNF696, TMEM232, CTTN, HVCN1, SHANK2, BRD4, RREB1, WDR90, KCNK3, TSC2, DAAM2, GYG1, TUBD1, CTSE, OSBPL9, N4BP2L2, IGHMBP2, MOCS1, CCNY, GPIHBP1, RAPGEF4, PSTPIP1, ARHGEF16, GNAI2, TTC17, BSN, DEGS2, CTNNBIP1, PARP10, LARGE1, ALDH1A1, RXRA, BBX, TRPC3, ZFHX3, TTLL5, CDCP1, SYNPO, CFAP99, LMTK2, RNF168, SNAP47, RALGAPA2, MANBAL, METTL9, CRADD, COX19, TRPM1, MED15, FAM234A, ITPK1, ZMYND8, UQCC3, PRDM16, ZNF488, KIAA0232, MTCL1, TMEM255B, MTHFSD, SMOX, BLCAP, BLM, PCGF3, FYB2, ITGA11, RNF39, ZNF697, NUDCD3, CACNA1I, AHCYL2, TTLL11, POLR2F, SOX13, BAIAP2, CTCFL, CTNS, CCKBR, DUS2, RASSF5, ACAD8, SLC22A23, TBC1D9B, HCK, IRF4, EXOC3, SLC3A2, PGAP2, RNF10, CISH, DISP2, FBXO31, SORL1, DYRK2, GLP2R, PITPNM2, RNASEH2C, ABCC1, VPS16, EXTL3, C2CD2, MEGF11, MAML3, ALPK2, FKBPL, COPS3, SFXN5, FLNB, ZNF618, PRKCA, C11orf21, PSORS1C1, RP1L1, RGS3, QTMAN, PLEKHA7, ENC1, TXNRD2, IFI44L, SLAIN1, CHST12, MITF, ABR, TRAPPC12, MKLN1, USP4, NDRG4, EEFSEC, MAPK4, ATP6V0D1, EML6, DAO, SLC22A5, NAV2, ATP11A, COG7, DIP2C, ABLIM1, MACF1, SMAP2

Column: 13395_2025_396_MOESM11_ESM.xlsx-WMFvsWMM-DMRs-overlapping_genes
Genes (151): SLC2A9, NPAS3, FLNB, WFIKKN2, ROR2, C1QB, C17orf100, RNF39, PLCH2, RPS6KA2, CCDC17, GREB1, TRPM1, GNAI2, RAPGEF4, SFXN5, NUAK1, SIM2, CTNS, NXN, SLAIN1, MARK2, RTF1, CIDEC, GLP2R, PHYHD1, COPS3, CCDC6, EXOC3, EFNA1, WDR90, NSMF, ZNF696, PSTPIP1, METTL9, MKLN1, TYK2, ZIC1, ITGA11, ARNT2, SCAND3, TMEM232, AKAP13, TBX15, NAV2, ITPRIP, SNAP47, PLA2G6, KLF6, EXTL3, ATXN1, GGT7, TBC1D9B, COBL, CRIPTO, SLURP1, NIBAN1, SH2D7, MTHFSD, RNASEH2C, MFAP4, CCNY, RREB1, TRAPPC12, GRIA2, BAIAP2, SMAP2, BLCAP, SMIM24, POLR2F, SPC25, NUCLEOLIN, PITPNM2, PITX2, DPPA5, FYB2, DISP2, NDRG4, PPP1R3B, EML6, ZNF469, MCFD2, ZNF488, IGHMBP2, FBXO31, PPFIBP2, FKBPL, ARHGAP45, ABCC1, MED15, BSN, EML1, RGS3, MAPK4, TBCD, BAHCC1, RASA3, CACNA1I, BLM, CISH, MANBAL, HCK, MACF1, DYRK2, ATP6V0D1, TTLL5, TRPC3, OSBPL9, GYG1, COPS9, AHCYL2, LMTK2, FAM234A, SLC3A2, CTTN, KLHL29, LRRC34, GTPBP1, FBLN1, RASSF5, KCNK3, GPIHBP1, ACAD8, EBF3, ATP13A4, INPP5A, PLEKHA7, MEGF11, GOLGB1, TTC17, RP1L1, UQCC3, GALNT2, CDCP1, TXNRD2, KIAA0232, MAML3, PSORS1C1, IQCN, PRKCA, ZC3H3, IRF4, CTNNBIP1, TRAF2, ZMYND8, PC, ARHGEF16, CTCFL, QTMAN, MOCS1, SH3BP5

Column: 13395_2025_396_MOESM11_ESM.xlsx-WMFvsWMM-DMRs-symbol
Genes (135): PRKCA, ZNF469, ATXN1, DISP2, SMIM24, MACF1, CDCP1, COPS3, ATP6V0D1, GYG1, SLAIN1, FAM234A, RREB1, UQCC3, SH3BP5, TRPM1, ARHGEF16, CACNA1I, IRF4, PLA2G6, PITX2, BLM, BAHCC1, CTTN, LMTK2, ACAD8, TRAPPC12, TXNRD2, KIAA0232, SH2D7, MARK2, MAPK4, PSORS1C1, SMAP2, FKBPL, ARHGAP45, C17orf100, CTNS, BSN, GNAI2, ARNT2, NDRG4, HCK, ROR2, MEGF11, QTMAN, IGHMBP2, CTCFL, DPPA5, RASSF5, PITPNM2, AHCYL2, PSTPIP1, SFXN5, POLR2F, GLP2R, ZMYND8, MAML3, BLCAP, TYK2, MOCS1, ZIC1, DYRK2, TBX15, NXN, ZC3H3, KCNK3, MANBAL, CTNNBIP1, COPS9, GTPBP1, FYB2, MTHFSD, CIDEC, COBL, MED15, RP1L1, GREB1, CISH, WFIKKN2, IQCN, ITGA11, TMEM232, EBF3, PPFIBP2, GOLGB1, WDR90, FBLN1, KLHL29, RPS6KA2, FBXO31, PLCH2, EFNA1, NAV2, SIM2, EML6, TRAF2, RGS3, GPIHBP1, RAPGEF4, ZNF488, KLF6, CCDC6, RASA3, MFAP4, ZNF696, FLNB, NPAS3, MKLN1, NSMF, SPC25, METTL9, PPP1R3B, SCAND3, SNAP47, TBCD, SLC3A2, RNASEH2C, GRIA2, TBC1D9B, CCDC17, PLEKHA7, TTLL5, EML1, RNF39, TRPC3, EXOC3, OSBPL9, GGT7, PC, EXTL3, BAIAP2, CCNY, ABCC1, TTC17
